Paper: PMC5278418 (part 2 of 4)
Source: Rummagene, which extracts columns of genes from supplementary tables. Genes are given as human symbols even where the study used another organism, and not in the table's order.

Column: srep41408-s5.xls-NPC1KO2_vs_WT_PM-Unnamed_1
Caption: Supplementary Table S4
Genes (2333): ARL6IP5, MRC2, GAS1, TMTC3, VAMP3, MYADM, FKBP4, IKBIP, HNRNPL, MRPL38, EIF2S3, RAB21, TMEM41B, VAMP2, PPIL4, MVP, DLST, IL6ST, TAX1BP3, RAP2C, OXSR1, NOTCH3, MARS2, CERS2, EMC3, PARP1, TPI1, SLC27A4, ORAI1, PBXIP1, SLC25A20, IMPDH2, DDX23, ME2, MIA3, SEC24C, HLA-C, QSOX2, HSPA1B, RDX, GGCX, TES, RTRAF, ERAP1, MTG1, PON2, RPLP0, RRBP1, SDHB, RAP2A, ALCAM, ATP5MF, EEF1A1, PPOX, RALA, MRPS17, SLC25A12, KIF23, CHMP5, IPO5, FUBP3, NACA, CDKN2A, GPAA1, LRPPRC, ANXA7, SLC38A2, LRP8, KPNA6, EEF2, CRTAP, LYN, PARK7, KARS1, SMARCA5, UQCC2, RPS3, SLC27A3, PLSCR3, AK4, ABCC3, RPS11, ITGA5, SKIC8, RFC5, MTARC1, CLTC, TGM2, EPHA5, AKR1C3, SLC1A4, YARS2, F3, XRCC5, PMPCA, SCRIB, VMP1, MICOS13, THRAP3, TRAM1, MRPS16, TRMT61B, FAM234A, BAG6, MRPS24, XPO1, ADGRG2, PRPF40A, S100A10, SNRPD3, COXFA4, MRPL21, TWF2, SLITRK5, AGPAT1, UBR4, NDUFAB1, CTSB, ECI2, ALDH3A2, MESD, HMOX2, RFTN1, FAM20B, RETSAT, SLC29A1, STX7, HSPH1, ALDH18A1, NOLC1, EPRS1, RPS17, NIT2, LSS, ITGB5, ACOT2, OGDH, HMOX1, NR3C1, STXBP3, PDPR, EPHA7, SOAT1, TOMM22, RAB18, SPRYD7, PUSL1, RAB27A, SLC35B2, PDE12, PRDX2, EPHB4, LETMD1, COPE, GUK1, COL1A1, CD151, RCN2, COA3, CCT5, GFM2, DERL1, KIAA2013, SDF4, PTPRA, ROR2, NFXL1, MAN1B1, UQCRQ, RAB23, RCN1, TIMM8A, MCAM, GANAB, ATP5MJ, RPS18, RPL4, RPS14, ARHGAP1, PRSS21, COQ8A, ACAT1, MRPL2, ABHD16A, RDH10, ALDH6A1, BRIX1, ZYX, KDSR, LUC7L3, SPCS1, FZD2, PRAF2, CYC1, RAP2B, SNRPD1, SMU1, PTGFRN, FERMT2, TMEM106B, SUN1, HEXA, CTNNB1, KGD4, RP2, LEMD3, TAP1, LETM1, RPS21, LDHA, CD99, PLPP2, ABCB10, ATIC, FARSA, COL7A1, ALDH4A1, TRIM28, RANBP1, TAMM41, L1CAM, RPL7, MTDH, ATP2C1, RPL22, HK1, CYCS, AAAS, PLD2, HPDL, VASP, NADK2, PSMC2, ECE1, ANPEP, SPTAN1, TNFRSF10A, ATP6V0A2, KLC1, AKAP1, PDXK, NSF, ARPC4, CYB5R3, BASP1, DMAC1, STIM1, TARDBP, SRP72, KHDRBS1, HSPA5, SLC25A29, GOSR1, TMCO1, PDLIM5, LONP1, TMEM97, EPB41, MRPL4, UQCRH, TFRC, RPL11, UQCRC2, GALNT2, CLTA, AUP1, INF2, CD70, RTN3, RANBP2, RAB2A, FKBP3, YWHAG, CHST14, CAVIN2, HLA-A, HNRNPU, TIMM9, LANCL1, GOSR2, MSLN, CNTNAP1, CDCP1, MCUB, MTIF2, CNNM3, TMEM11, ANTXR1, PTPMT1, RACK1, ERLEC1, ITGA1, CAMLG, TMED3, POLRMT, GJA1, CCDC51, CAD, OSGEPL1, ETF1, CROCC, FRG1, TLN2, TUBB6, GNL3L, H3C15, RPS26, VDAC3, TOR4A, DPM3, SLC7A6, LGALS1, RPS27, CTNNAL1, SAMM50, HEXB, CCT4, TOR1AIP1, PLRG1, CPT1A, COX17, NEU3, FARSB, ENAH, MYDGF, HNRNPR, HS2ST1, DNAJA2, GATB, RPL34, MRPL53, GART, MBTPS2, B4GALT1, DNAJC5, RPLP1, MYO1E, STX10, ALG1, RBBP4, COX11, LMO7, HSDL2, NDUFA6, RPS15A, HSPE1, EARS2, CCPG1, CYRIB, ECH1, KPNA4, TNFRSF10B, EXOC7, RAB30, NCSTN, GOLGB1, STIP1, RAB31, PRPF6, POLG, GTPBP4, SEC61G, OXA1L, SCP2, ACAA2, MYORG, ASPH, CPSF7, MTFP1, NME1, NUP54, PLSCR1, COL4A2, LMNB2, PACSIN3, C3, PVR, CCT2, MFN1, SGPL1, PSMC4, ARL8B, AKAP12, TOMM5, ATP5PO, NAPA, YIPF5, GTF2I, MRPS27, NOC4L, TAOK1, AHCYL1, PDS5A, GNG10, SLC33A2, PRPF38A, MAGED2, C8orf33, CAPRIN1, PTPRJ, RCN3, H4C1, LGALS8, PTP4A1, COASY, MCUR1, SACM1L, KTN1, AIP, CLMP, PTPRF, PPP1R18, ALDH2, ARHGAP17, ERO1A, SCAMP3, FLNB, MICA, ABCD1, PLIN3, CTTN, CALU, FLOT1, ATP13A1, P4HA2, MMGT1, MYH9, TJP1, RARS1, GOLGA4, USP5, P4HTM, ENO1, BCL2L13, MRPL51, VAMP7, LYRM4, GLS, SPTLC1, AGK, PAM16, SLC27A2, RPL27A, TMEM126A, ATP11C, ACAP1, MED15, FKBP11, ILK, TMPO, IMMP2L, H3C1, ACTR3, MYO1B, RPL23A, ABCC1, TOR1B, PRDX4, NCAPG, PISD, MYOF, CNOT1, RPSA, PDIA3, SEC31A, PRKAR1A, MT-CO2, FARP2, PPP1CA, ERBIN, TUBB8, MCM6, NME3, TREX1, SLC25A22, MISP, TMEM192, CAV1, EHD2, SLC1A5, MMAB, MRPS15, TIMM21, ABCC4, RANBP6, ACAD9, TAP2, ERBB2, CARD19, NHERF2, PRPF19, SPCS2, ACADVL, DDX19A, UBTD2, GNAI2, DCXR, NPC2, MRPL45, RPL35, UFSP2, COQ3, HARS2, NDUFA11, APP, MCU, HNRNPH2, TM9SF2, CLPTM1, DCAKD, SUMF2, DAB2, TAGLN2, ADCY9, C6orf120, PSMA6, DDB1, MIMS1, TRUB2, RPL36AL, MOSPD2, TMED2, MFF, GLRX3, ATP2B4, EFHD2, MYO10, BAG2, SDHC, LRRC1, ZDHHC3, MTX1, APOOL, FASTKD5, DNAJC10, CSRP1, VANGL1, DOCK9, CD44, FAM3C, SDC4, ALYREF, PTRH2, GNB4, ATAD3A, CLPX, TMEM205, MRPL9, CD81, AKR7A2, IDH3B, MRPS18A, CISD1, NUDT21, CDC42, IDH3A, SDHA, HLA-DPB1, PSAP, SPG7, GNG12, MRPS21, DPY30, EXD2, P4HA1, RAD21, ATP5MG, HPCAL1, GCSH, PPA1, UQCC6, PLGRKT, PGAM5, HACD3, ALG5, RPS8, DNAJB12, NUP155, DDX5, NDUFB1, SARNP, BTN2A1, PSMD11, SUCLG1, TAPBP, MRPL11, HCCS, SLITRK4, FAM114A1, MTX2, NCEH1, CANT1, ELOC, GTPBP10, ATP5F1D, CRAT, OSMR, ABHD12, SLC35E1, CHCHD6, NAT10, GPD2, IGF2BP3, SLC25A6, SEC61B, MPV17L2, CGREF1, CA12, COBL, RAB5B, STBD1, KIF21B, DMD, CLCC1, RPN2, PALLD, CYFIP1, TXNDC12, CD9, PTDSS1, IVD, GOLGA7, MRPL48, PNPT1, COX6B1, EMC7, NPM1, TFB1M, RHOA, PCBP2, HNRNPK, NEGR1, SEC16A, PGD, PRDX3, NDUFB5, FAM162A, SLC25A19, FUNDC1, SLC16A7, H2AZ2, AARS2, TIMM17B, NUMA1, NSUN2, BAIAP2, GNAI3, RHEB, COPB1, MRPL10, KHSRP, MTHFD1L, AIMP2, GNA11, MYL9, PPP3CA, NOMO2, FLII, CDK5RAP1, RPS19BP1, SPTBN1, PDIA4, PRCP, TMED1, MRPL3, PSME1, TSFM, SYPL1, VDAC1, TPBG, LPGAT1, MRPL20, UBIAD1, DYNLL1, NDUFB8, ITPR3, CDC42EP1, MDH2, RAB5A, ACOT13, MINK1, PDCD6, HSD17B10, PRKCSH, ETFDH, RAB5C, SLC30A6, PRPF8, APOB, RACGAP1, RHOF, SH3BP4, CPSF6, GPX8, ITGA6, COX7A2, MYO19, SLC25A25, ATAD1, TXNRD1, NAXE, STT3A, ANXA6, UPF1, GOLGA5, NUP210, EBP, PEX11B, PGS1, EPHX1, RAB1A, M6PR, EIF4E2, MRPS11, HSPG2, RPN1, SORT1, SLC7A2, CHCHD2, MPC2, LAMTOR3, APLP2, TOMM70, HSP90B1, LRRC8D, RTN4, ILF3, TM9SF1, PGRMC2, SFXN1, EIF3F, MRPL19, NDUFA9, AXL, NOP56, RPL23, EPS8, NDUFS4, GLUD1, MYO18A, CLN6, OCIAD1, CDC50A, AARS1, SLC39A10, ACADS, FLVCR1, PGAM1, GNA13, DNAJC13, MRPS6, CPOX, DCBLD1, MBLAC2, HMGB1, SF3B3, YWHAH, XPR1, SAR1B, NARS2, CAVIN3, NDUFA2, RAB24, ELAC2, RPL18, GNAI1, ATP5F1A, RBFOX2, COL12A1, HNRNPF, NSDHL, COMTD1, PPP2R1A, ISOC2, TMEM14C, SF3A1, DDX3X, ME3, TPM3, PFN1, ESYT1, CHD4, IARS1, SEL1L, SLC43A3, SDHAF2, C2CD2, SKP1, CENPF, COPG1, ALDH3B1, FKBP8, ELOB, ITGB3, YES1, TM9SF3, COMT, MRPS12, LEMD2, LNPEP, LIN7C, SELENOS, AHCTF1, ATP6AP2, TECR, ARMC10, RPL28, APMAP, TOMM20, RPL9, NSUN4, PRORP, TIMM10B, GOLIM4, MRPL27, PODXL2, AFAP1, KIF5B, SCO2, HSPD1, SURF1, BZW1, SPPL2A, CLU, CSNK2B, BUB3, HEG1, MRPL46, MPZL1, MT-CO1, ATL2, NDUFA12, PTPRS, CD320, HSPA4, TBL2, MRPS30, SLC25A4, ANLN, MCAT, CPS1, ABCE1, ATAD3B, CRIP2, PSMA7, NUP62, GRPEL1, RALB, ACSF3, COX6A1, UQCRB, MBOAT7, RRP12, TPR, CRIM1, PTCD3, DDX46, OXCT1, METTL15, DIPK1A, HIBCH, RPS13, ACADM, NPTN, DNAJC8, SLC26A2, U2AF2, HSBP1, LACTB, SEC62, SF1, ADAM15, PDLIM1, FKBP10, PCBP1, PROCR, MRPL15, ILF2, HADHA, SLC39A6, ARPC1B, DSG2, EMC2, TMEM165, TRIP13, SND1, CSPG4, ABCD3, NIPSNAP2, LYRM7, DARS1, DAP3, SRRT, MCM4, ITPRID2, ATP1A1, MAT2A, HACL1, SPTBN2, MRPL57, FUNDC2, TOP2A, MTFMT, PIGU, ARMCX3, CLN3, MRPL34, RUSF1, FARS2, UMPS, YBX1, RPL14, MRPS31, DNAJB11, JAGN1, EEF1G, ACTA2, DECR1, ANKLE2, ETFB, MRPL22, NOA1, SRGAP2B, PODXL, ADAM9, PPP1CB, PAICS, WDR3, BCAP31, FKBP2, COX6C, RPL27, ATP5F1B, NECTIN2, TRABD, PDGFRB, EIF4B, CMPK1, RPL35A, SLC25A40, TFPI, FAT4, MRPL14, SUSD2, IGF2R, FEN1, AHCY, HNRNPUL2, SLC25A3, PSMA5, DGUOK, RPL13A, PYCR2, UTRN, SIRPA, GCAT, DNM1L, SUCLG2, EIF5A, RAI14, NUP205, SSRP1, SLC39A7, CCDC127, SLC22A5, DHX30, FTSJ3, RAB8A, CS, PSMD3, CCT6A, APOO, PHB2, ACTN4, DEK, ITGB4, ERG28, VAT1, EGFR, GADD45GIP1, NOMO1, TIMM10, RBM17, TMEM223, PCDH7, AKR1C2, STT3B, THEM6, HACL2, WLS, PALM2AKAP2, ATP5PD, DTYMK, DLD, TMEM109, GCN1, SLC38A5, SLIRP, LRRC8A, HNRNPDL, S100A6, NT5C3A, PTCD1, SRRM1, U2AF1, CYB5A, ABCF1, DDX42, MRPL12, MT-CO3, ATP6V0D1, NDUFS1, GOT2, CLPTM1L, ST3GAL1, RPS27A, SDC1, MRPS25, BTF3, LAMA4, COPA, NDUFS5, CTSD, PLP2, EIF5B, RAB11FIP5, HSD17B4, DPY19L1, TIMM29, KPNA2, ATP5MK, CBR1, IFITM3, UQCR10, PLXNA1, ATP5ME, PSME3, RPL10, GNPAT, GHITM, UXS1, DPYSL2, PLEC, TTLL12, VPS35, CSRP2, CYB5R1, PLCD3, ROMO1, MTPAP, MATR3, UBAP2L, NPM3, WDR1, YWHAQ, GOLGA2, TPCN1, HSPB1, GPRC5A, VCL, CDKAL1, CTPS1, SURF4, BAG3, DDX28, FBN1, COX7C, RPL32, GTPBP8, UBQLN1, SLMAP, WFS1, MRPL28, NUCB2, H3-3A, ABHD10, RPL38, IFI16, WDR12, GSPT1, YARS1, S100A4, PRSS23, GRAMD1A, RPL21, NUCLEOLIN, PRXL2A, FOLR1, RAB7A, DDX17, HLA-B, RPS16, TPST1, ESYT2, FDX1, NRAS, STOM, SNTB2, IARS2, BCS1L, MCEE, TXNRD2, EHD1, GPC1, NUP160, RSU1, TLN1, EPPK1, ACSL3, SLC1A1, MRPL17, GK3, EIF3A, UBA1, PTDSS2, KRAS, NUDC, RPS9, GNB2, PIGO, SCAMP1, ANXA5, HNRNPM, EXOC1, SLFN5, MRM3, NOP58, HAGH, TRMT112, FBN2, ALDH5A1, COQ5, MTCH1, DHRS4, RPS12, UFL1, PNN, FKBP9, TUBB2A, GNAS, JUP, SLC25A5, MARCHF5, PPA2, SIGMAR1, DNM2, ARL15, RUVBL2, TUBA4A, PCSK9, RDH13, MRPL54, TMEM237, LIMCH1, ATP6AP1, EFNA5, ALDH7A1, MSH6, FNDC3B, RPL36, RPL18A, PIP4K2A, LPCAT3, MRPS35, LAMTOR5, SRPRA, TUBA1B, POR, ALDH1B1, DNAJC11, DRG1, SOD2, TMOD3, CNN2, SMARCC1, GGH, LAMP1, RHOBTB3, CADM1, TMEM256, NUP133, RAB10, BPNT2, PDP1, NDUFS7, ERLIN1, RAB12, PLXND1, AHNAK2, SLC12A4, HTRA1, SCCPDH, PKN2, PAWR, DNAJA1, UGGT2, PSMC1, MSN, CDH2, PKP4, MANF, RHOC, MTHFD2, ECI1, VASN, PDCD5, TIMM44, NDUFB11, NT5DC3, SYNCRIP, TBC1D10B, EBNA1BP2, OXNAD1, TMEM214, CD63, CPD, RCC1L, SNRNP200, CXADR, PRDX1, POLDIP2, DNAJC19, COX7A2L, LUC7L2, DHX15, CD58, CAT, MRPL44, LDLR, ABCB6, SYNJ2BP, GLT8D1, GNAQ, RHOT2, SMPD4, NAP1L4, DARS2, STEAP3, MYL6, PHB1, TIMM22, CAP1, IRF2BP2, ITGAV, TMED10, RPL19, G3BP1, LTBR, NDUFAF1, LAMTOR1, COX15, RPS10, NFU1, BZW2, FAHD2A, CASK, SLC3A2, LRP1, RPL7A, NCKAP1, PPIB, STXBP1, EWSR1, TRNT1, MRRF, NDUFA5, H2AC20, PRDX5, DHRS3, MRPS14, HSD17B12, TMEM65, NGRN, ACSL4, SRP54, DNAJC9, RPS3A, TMED9, RAB11B, MRPL30, H2BC14, NPEPPS, EPHA2, EXOC3, PRMT1, XRCC6, MAN1A2, SLC4A7, C8orf82, CCT8, MRPS22, PDHX, WNT5A, MCM3, IGFBP4, PI4K2A, GALNT7, SSR1, MRPL49, ELOVL1, HDAC1, EPB41L2, TXNDC5, MRPL50, SNRPN, AGPS, CCN1, MUC1, SLC25A11, PPIA, MCM5, PFKP, RBM14, KPNB1, DSTN, DDOST, ITGA7, DDX39B, STX4, VPS45, TRAP1, NDUFA10, NDUFV2, FLAD1, EIF3M, U2SURP, PRKAG1, CNP, LRRC59, CLIC4, ANO6, NCLN, RPL37A, UQCC1, SLC16A1, DHX16, PREB, FECH, RPL10A, CEMIP2, CTSC, NOTCH2, FIS1, SLC6A6, SLC12A2, GLB1, VDAC2, POLG2, UQCRFS1, SF3A3, TMX2, RAB6A, DNAJC3, HSDL1, RARS2, PDIA6, PYROXD2, RDH14, STX5, YWHAB, LAMC1, ALPL, ANO10, SSR3, PTK7, LUZP1, EIF3C, ADGRL2, MCCC2, HNRNPA1, TNPO1, DEGS1, HNRNPA2B1, ABCB7, LIMS1, LIMA1, ERGIC2, BCKDHA, PGRMC1, ITGA3, ATP5PB, AKR1B1, TAGLN, TACC1, TRMT11, MRPS28, PSIP1, TFB2M, L2HGDH, DHRS7B, GRSF1, LMNA, EIF1, DLAT, GSTP1, THSD4, NDUFC2, NAT14, MAP4, SUPV3L1, MPV17, NDUFS8, CTNNA1, HNRNPH1, MPDZ, PHGDH, EPHB2, PTGES3, OSBPL8, EIF4G1, EMC8, IGSF3, RPL29, PPT1, PLCB3, DBN1, CLIC1, YWHAZ, TOP1, ATP2A2, FARP1, ARL1, B4GAT1, TCIRG1, SRSF11, DBT, ATPAF1, CD276, HMGB2, CDC42BPB, HTRA2, CKAP5, ANXA1, MRPS18B, UBA52, NDUFS6, MFN2, FAT1, RPS2, IQGAP2, MRPL32, HDHD5, ERAL1, PKM, FLOT2, PTGR3, DDX56, CEPT1, MCTP2, YME1L1, TCP1, CRYAB, RPS20, MARCKS, PES1, MACROD1, ACO2, GATD3, FASTKD3, SLC44A1, TARS2, TXNIP, SLC25A15, CNPY2, RMDN3, CAPZA2, MRPS34, ADAM10, ACTN1, POGLUT3, P3H3, SLC16A3, MRPS23, IQGAP1, EPB41L4A, NQO1, HIBADH, COX5A, CAVIN1, PRDX6, CKB, TMED7, HSPA13, PTBP1, MRPS2, ANK3, HMGCL, NOL9, GRN, GIPC1, AFG3L2, SUCLA2, AHNAK, EIF3D, TGFBI, GLIPR1, FASN, VCP, STX12, PTPRK, COX20, SLC31A1, ARF4, MYH10, RAVER1, SLC25A1, CHCHD3, FAS, SEC13, HACD2, DAG1, DOCK10, RAB3D, TOMM7, RAC1, PFKM, G6PD, ADPGK, API5, ERGIC3, SDC2, SNU13, AMIGO2, RALY, SEC63, RPL13, PTPN1, NAP1L1, MT-ND4, AIFM1, NOB1, STEAP4, ETHE1, WBP11, H2AC21, DPM1, DHODH, SEMA3C, NUDT9, PLOD2, TPD52L2, MYL12A, IMMT, FUS, SLC2A3, MRPL43, ACTR2, PLS3, MRPL41, STX16, ARPC2, EXOC4, SAR1A, PRKDC, PYCR1, SHMT2, DLG1, ALG12, UQCRC1, LMF2, PIGS, SPART, SCO1, MRPS10, PEX3, CPNE1, OCIAD2, DOLPP1, AIMP1, TUBB4A, CLDN1, RBM4B, LARS2, YIPF3, HINT2, SLC25A17, MRPL24, GNB1, ALDH3A1, DTNB, BLMH, DNAJA3, MAGT1, EIF3I, SSBP1, ARF1, MTCH2, CMTM6, TCOF1, RPS5, PIGT, ACTR1A, CDS2, MCM7, AK3, TOR1AIP2, MRPS33, RECQL, GPATCH4, TBL3, HABP2, PTGES2, EFR3A, DSP, VPS13A, NDUFA7, HDLBP, IPO9, CDK1, RDH11, SQOR, MANEA, MRPL23, THY1, BANF1, ANKH, TEFM, MACF1, TUBB4B, TMEM87A, PLAUR, GDI2, MRPL33, RAB9A, QPCTL, JAK1, FSTL3, SSR4, DDX1, CRYZ, NIBAN2, BCLAF1, TMEM132A, FXN, PABPC1, ETFA, DHX9, CD99L2, THBD, PDE8B, GOLM1, NDC1, CSNK1G3, CAND1, PUM3, C15orf40, BDH1, DYNC1H1, SLC25A35, AASS, RPL12, TKT, EDIL3, DNAH5, YWHAE, SEC11A, PRPS1, NHSL3, COLGALT1, ANXA11, SEC22B, NPR1, ALG10B, ACOX3, HLTF, MAVS, C1QBP, CHP1, ATP1B1, P4HB, DKC1, LAMP2, MRPL58, SYNE2, PAK2, SLC7A11, CUTA, THEM4, LYPLA1, MGST1, MCCC1, NUP107, NDUFB10, TIMM17A, EIF3B, RAP1A, TRIM25, KIAA0319L, NDUFAF4, GPX1, NDUFS3, EIF4A3, DHTKD1, PTPN2, FBL, TUBGCP2, UBE2G2, WARS1, BAIAP2L1, AGMAT, FAR1, MRPL52, TMEM126B, RANGAP1, MT-ATP8, TGFB1I1, MTERF3, KRT18, RAB34, DDRGK1, MUL1, STX8, FLNC, PPIC, GTF3C4, SLC7A5, EIF4A1, ARPC3, ACIN1, TFAM, GNG5, NIPSNAP1, OS9, CAPZB, RPUSD3, DAGLB, YIF1A, ELMOD2, MPRIP, WARS2, SPR, RPL8, NDUFA13, SDF2L1, MMP14, SLC38A10, SLC7A1, CAV2, CALR, STK26, TSPO, MGAT2, PSME2, ADAM17, PDHA1, PLOD1, SDR39U1, ALG2, EEF1D, DOCK11, RPS24, ARFGAP1, SPECC1, PRKCA, COX4I1, LPP, FAU, ATP6V0A1, EIF6, GFM1, RFT1, EIF3J, ERGIC1, OAT, CISD3, ZDHHC5, NT5DC2, IPO4, FDX2, LCLAT1, ATXN2L, REEP5, TMEM33, ICAM5, ATL3, PSMD7, GAPDH, PPFIBP1, SFXN3, DAAM1, MIA2, HSP90AA1, ECHDC3, GFPT1, CLINT1, ACOX1, TUBB, SARS2, CD59, PABPC4, MYBBP1A, FUBP1, ABI1, SUPT16H, RER1, PLEK, RAB35, NUCB1, RPS29, P3H4, RPL5, RBM25, EXTL2, FADS2, IDH2, ENDOD1, VIM, VAPA, NRP1, EMC1, RPL15, HNRNPUL1, ZFPL1, NHERF1, CPT2, RHOB, TIMMDC1, RPS4X, VLDLR, CORO1B, CHERP, PRKAR2A, FASTKD2, GSTK1, HTATIP2, ENG, AGRN, SLC26A6, TACO1, ATP1B3, GLIPR2, MRE11, LAMA5, RUVBL1, STOML2, SERBP1, MAPRE1, RTCB, FDXR, FSCN1, NUDT2, RAB3GAP2, MYO1C, KIF14, LRPAP1, ATP2B1, ELOVL5, STRAP, ORMDL1, FADS3, ADGRG1, LMAN1, OPA1, BAZ1B, CHCHD4, ICMT, GSR, RPS25, ERP44, CLPP, PTRH1, TMEM201, PSMC6, CD109, DDX21, SMC2, LMAN2, NUDT19, TINAGL1, SUB1, DHCR24, TMEM41A, CTNND1, BSG, RPL26, PSMD2, SNAP29, MECR, EIF4H, PUS1, TMEM160, COL5A1, PAM, ICAM1, UGGT1, BPTF, TXN2, LAP3, SF3B2, PDF, CACNA2D1, YIF1B, MT-ND5, CCDC47, SDCBP, MCFD2, CFL1, PSMD1, GLRX5, SLC2A1, CNPY3, PCCA, XPNPEP3, RAB1B, NUP214, CYB5B, PLD1, RAB32, DDX39A, CHORDC1, PCNT, RRAS, RSL1D1, CYP51A1, GNL3, MRPL13, NDUFAF7, FDPS, SRRM2, GOLM2, ABHD11, CISD2, THBS1, FMNL2, MRPS5, AP2B1, RRAS2, TARS1, IGFBP7, CARS2, NCAPD2, BST2, NUP93, EMC10, FNDC3A, ERLIN2, PIEZO1, RAB8B, CDC42SE2, MIPEP, PCYOX1, MRPL18, KANK2, TMBIM6, SYAP1, TRIP6, ECHS1, SLC25A24, CACYBP, P3H1, LBR, ELAVL1, NXF1, STK24, ACTG1, ANXA3, ABCF2, SFPQ, HNRNPH3, RAD50, ARCN1, NDUFB9, PDCD10, ATPAF2, RFC2, RPS6, H1-2, TMX3, PPIF, ECSIT, LRRC8C, GAPVD1, UGDH, HADHB, PSMC3, NDUFB6, MUC16, PXMP2, SRSF7, GALNT1, ACAA1, VKORC1L1, HSPA8, TMEM43, ITPR2, SPACA1, TPM4, RPL24, HAX1, PI4KA, MIX23, VARS1, SCARB1, HP1BP3, MRPL1, PLOD3, SRPRB, TNS3, TOMM6, COQ9, PARVA, NDUFB4, RPS23, HLA-F, FPGS, ITGB1, TACSTD2, HM13, SF3B1, HLA-DRB1, MRPL42, TPP1, ALDOA, COX5B, GALNT3, ITPRIP, ISCU, DIABLO, ITPR1, DDX18, ZC3H15, MALSU1, OXSM, MRPL39, SPTLC2, AP2A1, MTO1, SMC4, MRPL16, CUL4A, NDUFV3, CSE1L, RPS15, FLNA, FDFT1, ATP5IF1, UQCC4, STXBP5, SCD, RHOG, CORO1C, IPO7, PCK2, DAZAP1, MET, B3GAT3, MACROH2A1, RRM1, DAD1, TUBA1C, MTA2, SLC25A13, NINJ1, PMPCB, MGST3, PIGK, RPL17, HNRNPC, LGALS3, PLXDC2, TMEM161A, SCARB2, ADCY3, FAHD1, PLA2G4A, FASTKD4, COL4A1, RAN, DNASE1L1, ACLY, SET, MYH14, TUSC3, PC, NIF3L1, PCCB, PCMT1, STAT3, HSD17B11, NME2, VWA8, BCAM, NECTIN3, SERPINH1, NT5E, CALM1, ATG9A, EMD, KIDINS220, GLG1, POFUT1, SLC25A32, CD55, AP2A2, FH, H1-5, GPI, UBXN4, SLC35A1, TPD52, TMED5, GTPBP3, PSEN1, CANX, CD46, EFTUD2, STXBP2, CAPZA1, TPM1, ARGLU1, ATP5PF, NUBPL, TIMM50, IDH3G, NDUFS2, MOGS, PDCD4, NDUFV1, CAPNS1, EIF4G2, LPCAT4, NDUFAF3, MTHFD1, DNAJC30, LDHB, TM9SF4, NCS1, SNCA, CALD1, RPL3, EDF1, ITGA11, RPS7, MARCKSL1, TMED4, SUN2, LARS1, CCDC90B, PANX1, S100A11, SCAMP2, PIP5K1A, CXCR4, PSMD13, COQ8B, RPL6, EIF3H, LMNB1, ODR4, COA1, TMEM70, HADH, RCC2, SMOC1, DHRS1, GFPT2, EIF5, B2M, BCKDK, SQSTM1, ACBD5, DDX47, HLA-G, TIMM23, HNRNPA3, ZMPSTE24, MOCOS, TUFM, MGME1, PEX14, MRPS9, EPB41L1, ERP29, HSP90AB1, HYOU1, SON, KIRREL1, FRAS1, CBR4, RPL30, SLC30A1, HIGD1A, COL3A1, MMUT, DIPK2A, DSG1, NNT, SLC44A2, TST, RAB14, FN1, MTARC2, GCDH, LPL, TXN, LPCAT1, MRPS26, PDE3A, PPP1R12A, RBMX, ALDH9A1, MRPL40, COQ7, PALM, ACTC1, ARF6, GSTM3, ANXA2, CEBPZOS, TMX1, PACSIN2, SPCS3, SNAP23, PSMD12, PLXNB2, CPM, FOXRED1, GRHPR, FSTL1, NDUFA8, RBM39, PDHB, LGALS3BP, RAP1B, ATP5F1C, PALS1, CDH13, MRPL55, CCT3, OTUB1, SDHD, EXOC2, RPLP2, HSPA9, TRIO, SMC1A, HSD17B8, SLC38A1, NCBP2AS2, HIGD2A, CNN3, NLN, EZR, MRPS7, SEC61A1, SEC22A, NONO, PGK1, FADS1, CCT7, BCAT2, MAN2A1, EFEMP1, ERH, DDAH1, TMEM209, FANCI, PSMC5, PUF60, ADCY6, SKIC2, CUX1, LAMB1, SEC23A, CTSZ, ERMP1, IGSF8, RHOT1, DST, G3BP2, DHRS7, SLC30A5, PKP3, CLYBL, NDUFAF2, NDUFB2, SNRPA1, NFS1, OMA1, SRP68, SLC12A7, DPP7, CKAP4, ITGA2, OSTC, MPDU1, BCKDHB, PDCD6IP, LYST, AP2M1, PDLIM7, PITRM1, NDUFB3, STAG2, ACAD10, DUT, MT-ND1, CELSR1, MPST, TOMM40, MRPL37, RPS27L, CSDE1, UGT8, TRMT10C, MAP1B, TMEM186, RTN4IP1, SF3A2, SLC39A14, SLC25A10, NPR3, HCFC1, FAP, PCM1, TMEM9, STAT1, EMP3, ACOT9, NDUFB7, VAPB, DHCR7, FAF2, MLEC, STX3, IGF1R, MRPL47, SRSF3, AK2, MIF, EIF3E, SMC3, PNPLA6
